Paper: PMC5055993
Gene lists read by software from the paper's tables and supplementary files (Rummagene). Names were converted to human gene symbols, whatever the organism studied; row order is not kept.

Column: JIR2016-1079851.nxml--mAb
Genes (7): IL10, TNFRSF1A, IL6, CXCL8, GAPDH, TNFRSF1B, IL1B
